Paper: PMC11927363
Source: Rummagene, which extracts columns of genes from supplementary tables. Genes are given as human symbols even where the study used another organism, and not in the table's order.

Column: 12943_2025_2296_MOESM1_ESM.docx-1-Gene
Genes (9): ATG12 ATG7 BECN1 FUS GAPDH KLF5 NBR1 ROBO1 ULK1
